Paper: PMC11733144
Gene lists read by software from the paper's tables and supplementary files (Rummagene). Names were converted to human gene symbols, whatever the organism studied; row order is not kept.

Column: 41419_2025_7337_MOESM1_ESM.docx-2-Gene
Genes (18): ABCB1 IFI6 OAS3 TXNIP HDGF TYMS CHAC1 UBE2L6 CCNA2 IGF1 ATF3 CA9 DDIT3 DHRS2 UNC5B IFI27 EGR1 OAS1
